Gene lists read by software from the paper's tables and supplementary files (Rummagene). Names were converted to human gene symbols, whatever the organism studied; row order is not kept.

Genes (11): IL10, IL11, IL13, IL15, IL3, IL4, IL5, IL6, IL7, IL9, TXLNA
Column: molecules-30-01789.nxml-Table_1-Hypergolic_Fuels

Genes (6): IL17A, IL18, IL1B, IL2, IL3, IL4
Column: molecules-30-01789.nxml-Table_2-IL

Paper: PMC12029776
